Paper: PMC2818685
Gene lists read by software from the paper's tables and supplementary files (Rummagene). Names were converted to human gene symbols, whatever the organism studied; row order is not kept.

Column: v1.xml-Table_3-Pathway_N_Genes_Gene
Genes (35): IL18 GALNT2 MBD4 MMP3 P2RX5 SMARCA4 CYP1A1 RBL2 CCR3 EIF2B5 CASP6 IGF2 MTHFD1L FUT9 E2F6 CCNE2 ST6GALNAC5 TPM1 SHC1 BCL2 IL1A IL1B CRP DKK3 GALNT6 VEGFC MTHFR ALOX5 CCL2 VHL FGF5 CASP7 CCND3 FUT8 ST8SIA5

Column: v1.xml-Table_4-Unnamed_0
Genes (8): EIF2B5 CCL2 CCR3 ALOX5 VHL IL18 VEGFC IL1B
